Paper: PMC5555678
Gene lists read by software from the paper's tables and supplementary files (Rummagene). Names were converted to human gene symbols, whatever the organism studied; row order is not kept.

Column: sph004172331st3.xlsx-Validation-Unnamed_1
Genes (147): ACTN1 ADGRD1 ADGRF5 AGAP3 AP1B1 AP2B1 AP2S1 AP3M2 AQP6 ARF1 ARHGAP15 ARHGAP20 ASB16 ASB7 ATF4 ATG4B B4GALT4 BAK1 BCAP29 BCL2L10 BIK BLOC1S3 BMI1 BMX BPTF BRWD1 CLTA COP1 COPA COPG1 COPZ1 COPZ2 CPNE1 DNAJB12 DNAJB14 DNAJC1 DNAJC13 DNAJC3 DNAJC6 ELK1 ENDOV EPS15L1 EYA4 FANCE FANCI FBXL3 FBXO4 FBXO40 FBXO6 FLNA FOXD1 GATA2 GATA4 HDAC10 HIP1R HMGN2 HSF2 HSPA5 HTR3A IL1R1 KAT5 KAT7 KAT8 KIF24 KIF5B LMNA LMNB1 LYST MAT2A MCOLN1 MDFI MECP2 MGAT3 MID1 MNT MSN MXD1 MXI1 MYH14 MYL6 NEU1 NSG2 NUP188 NUP98 PAK1 PARP3 PI4K2B PIGK PIK3R2 PINX1 PIP4K2B PKD1 PPP1R10 PRKACB PRKCI PRPF19 PSMA2 PSMC4 RAB11B RAB18 RABEP2 RAD50 RAD54B RAMP3 RAP2B RASGEF1A RNF182 RNF19A RNF20 RUFY1 SAP130 SETMAR SHC1 SLC67A1 SMAD6 SMARCE1 SNX22 SNX27 SOCS2 SOCS3 SOCS7 SP1 SRCAP ST6GAL1 ST6GALNAC4 ST8SIA4 STON2 STX18 SYS1 TAB1 TLR3 TP53 TPM1 TRAP1 TRIM28 TRIM3 TRIM38 TRIM42 TRIM50 TRIM67 TXK VAMP5 VCP WSB1 XAB2 ZFP36L1 ZNF423
